Source: Rummagene, which extracts columns of genes from supplementary tables. Genes are given as human symbols even where the study used another organism, and not in the table's order.

Genes (11): PTPRC, THY1, CD14, LAMP1, MME, PROM1, CD44, NT5E, MCAM, PECAM1, ALCAM
Column: fbioe-09-711964.nxml--Unnamed_0
Caption: Over- and under-expressed genes in primed cells versus naiveGene symbolBMP2ICAM1IL6LIFVCAM1VEGFATNFACTA2COL1A1GDF5GTF3AITGAVITGB1JAG1PDGFRBSLC17A5THY1VIMBMP4FZD9HGFITGA6ITGAXKITLGRUNX2TERTTGFB1ALCAMBDNFBGLAPBMP6BMP7CD44ENGFGF10FUT1GDF6GDF7IFNGINSKAT2BNUDT6PPARGPTPRCRHOASMAD4SOX2TGFB3VWF

Genes (6): ITGA6, IGF1, ICAM1, SMURF2, FGF2, LIF
Column: fbioe-09-711964.nxml--Over-expressed_genes

Genes (49): NUDT6, THY1, GDF6, RHOA, GDF7, VEGFA, FZD9, ICAM1, PTPRC, BDNF, GTF3A, HGF, TERT, TGFB3, RUNX2, BMP7, PDGFRB, GDF5, JAG1, TNF, SLC17A5, BGLAP, INS, ITGAX, ALCAM, CD44, ENG, TGFB1, ITGB1, COL1A1, VCAM1, BMP2, BMP4, IL6, KITLG, LIF, ITGA6, VWF, KAT2B, BMP6, ACTA2, FGF10, ITGAV, SOX2, VIM, IFNG, SMAD4, FUT1, PPARG
Column: fbioe-09-711964.nxml--Unnamed_1

Paper: PMC8488466
